Paper: PMC11998578
Source: Rummagene, which extracts columns of genes from supplementary tables. Genes are given as human symbols even where the study used another organism, and not in the table's order.

Column: jiae631_supplementary_data.docx-0-Group_I_GI
Genes (6): CACNA1A, CFI, NDUFB6, SERPINB1, SLC4A1, TNC
